Paper: PMC13413092
Gene lists read by software from the paper's tables and supplementary files (Rummagene). Names were converted to human gene symbols, whatever the organism studied; row order is not kept.

Column: CAS-9999-0-s001.xlsx-Sheet1-Supplementary_Data_table_1_qRT-PCR_analysis; CAS-117-2997-s001.xlsx-Sheet1-Supplementary_Data_table_1_qRT-PCR_analysis
Genes (8): CHGA, NCAM1, SYP, ASCL1, TDO2, NEUROD1, POU2F3, YAP1
